Source: Rummagene, which extracts columns of genes from supplementary tables. Genes are given as human symbols even where the study used another organism, and not in the table's order.

Genes (12): DSC2 DSC3 DSG2 DSG3 DSP ITGA11 ITGA3 ITGB5 ITGB6 PERP PKP1 PKP3
Column: Table1.xlsx-Sheet1-Supplementary_Table_S2_The_calculated_cut_point_for_the_PFS_analysis
Caption: Click here for additional data file

Genes (111): ACKR3 ADRA1B AGRN AJUBA AKR1B10 CALN1 CBS CHRNA3 CHRNA6 CHRNB4 CKAP4 COL10A1 COL11A1 COL16A1 COL22A1 COL25A1 COL27A1 COL2A1 COL4A5 COL4A6 COL5A1 COL7A1 CXCL2 CXCL3 DSC2 DSC3 DSG2 DSG3 DSP EDN2 EFNB1 EFNB2 EPHB4 EVA1A FBN2 FGFR2 FGFR3 FSTL3 FZD7 GABBR2 GATA6 GHRHR GJA1 GJB2 GJB3 GJB4 GJB5 GNGT1 GPC1 GPR143 GPR37 GPR39 HOXA3 HOXC8 HOXC9 ISL1 ISYNA1 ITGA11 ITGA3 ITGB5 ITGB6 ITPKA KCTD1 KRT15 KRT17 KRT32 KRT5 KRT74 KRT79 KRT81 LAMA1 LAMA3 LAMB3 LBX1 LMO3 LORICRIN LY6D LYPD1 NECTIN1 NGFR NPSR1 OLR1 OTX2 PBX1 PCSK9 PDGFA PERP PKP1 PKP3 PLAU PLCB4 PTK7 RAET1L RAMP1 RHBDL3 RTN4RL1 S1PR5 SFRP1 SNAP25 STC2 TBX3 TFAP2A TFAP2C TMEM132A TNNI1 TRIP6 ULBP2 VANGL2 VCAN VIPR2 WNT5A
Column: DataSheet1.csv--Unnamed_4
Caption: Click here for additional data file

Paper: PMC9515358
